Paper: PMC7131892 (part 164 of 222)
Gene lists read by software from the paper's tables and supplementary files (Rummagene). Names were converted to human gene symbols, whatever the organism studied; row order is not kept.

Column: NIHMS1554664-supplement-Sup_DataSet_4.xlsx-GO_ALS_FB-Unnamed_182
Genes (34): APP, ASCL3, ATP13A2, BMP6, CCNH, CLN3, COL13A1, CPNE1, EFNA5, FAM3D, FFAR2, GMFB, H3-5, ITPR1, MAP2K1, MDM2, MUS81, NLGN2, NRAP, NSMCE3, PCLO, PIK3R4, PLK1, RAB22A, REN, RND1, RNF34, RSPO2, SHC1, SLC22A1, SLC5A6, STAT6, TMOD3, ZC3H8

Column: NIHMS1554664-supplement-Sup_DataSet_4.xlsx-GO_ALS_FB-Unnamed_183
Genes (35): ASAH2, ATP6V0D1, BCR, CCL19, F5, FFAR1, GPR21, HSF1, HSPD1, IHO1, IMPACT, INKA2, ITGAV, MAPT, MED4, MYL4, MYPOP, NOTCH1, OVOL1, PDCD6, PMEPA1, SELENOT, SEMA7A, SH2B2, SLCO3A1, SLN, SMAD3, SRC, SUN5, SYPL2, SYT2, SYT9, TAOK3, VTI1A, ZNF354A

Column: NIHMS1554664-supplement-Sup_DataSet_4.xlsx-GO_ALS_FB-Unnamed_184
Genes (35): ARL2, ATP1B1, CCR7, COLGALT2, DCC, DEAF1, GABRA2, GAP43, GOLGA2, HACD4, IL6, INS, IQCF1, KISS1, L3MBTL1, MAGI2, MDFIC, MSRB1, NABP1, NACA, NFKBIZ, NOCT, PDGFA, RAB17, RAB5A, SIN3A, SLC25A22, SLC40A1, SPRED2, SQSTM1, TEF, TNKS, USO1, VPS11, XPC

Column: NIHMS1554664-supplement-Sup_DataSet_4.xlsx-GO_ALS_FB-Unnamed_185
Genes (35): AGAP2, C2CD2L, CES1, CPLX3, DAG1, DIO3, EXT2, GAA, HCN4, HIC1, IL10, LIMS1, LRRC10, LRRTM3, MAML1, MC1R, MFGE8, MFSD12, NABP1, NR1D1, PBX3, PIEZO2, PIGN, PIK3R1, PPP1CC, RAP2A, SHISA7, SLC25A20, SPTSSB, TMCO1, TMEM163, TMF1, TOP6BL, TRPV2, VPS37C

Column: NIHMS1554664-supplement-Sup_DataSet_4.xlsx-GO_ALS_FB-Unnamed_186
Genes (34): CNTNAP2, COL15A1, CYB561A3, DBF4B, GM2A, GPAA1, H2AX, HOOK3, IL1RN, INF2, INS, IRF3, ITSN2, KCND3, KLHL17, MAPK13, PKIB, PLK3, PTH, RACK1, RBPJ, SEMA4D, SLC17A8, STXBP5L, SWSAP1, TACR3, TGIF1, TGOLN2, TM9SF2, TNIP1, TRPC3, UNC45A, WASHC2C, XCL1

Column: NIHMS1554664-supplement-Sup_DataSet_4.xlsx-GO_ALS_FB-Unnamed_187
Genes (33): ABL2, AGT, BGLAP, CANX, COG7, DOC2B, DSPP, EXO1, FGB, GAL3ST4, GGA3, HUS1B, ILDR1, IQGAP1, LEP, LRRC3C, LRRK2, MSC, NR5A1, P2RY1, PHACTR4, PIERCE1, PLCG2, PTF1A, SAR1B, SHISA6, SLC39A8, SLC9A4, SMURF1, SNX32, TNFRSF21, TPCN2, ZWILCH

Column: NIHMS1554664-supplement-Sup_DataSet_4.xlsx-GO_ALS_FB-Unnamed_188
Genes (33): ADRA1D, ANGEL2, AP5S1, ARPC1A, CALR3, CAMK2N1, CATSPERD, CAVIN2, CDK1, COMMD1, CTSV, DMP1, EPHA5, FOXI1, GNRH1, HMGB1, HTR2B, INPP5F, ITSN1, LIG4, MTMR6, MTOR, NCSTN, PGAP1, RAB3C, RELN, RPL26, RPS2, S100A8, SH2D5, SLC47A2, TRAF2, ZBTB7A

Column: NIHMS1554664-supplement-Sup_DataSet_4.xlsx-GO_ALS_FB-Unnamed_189
Genes (32): ADORA2A, ATP1A1, BLM, CALM2, CDKN2A, CEP43, DBNL, EIF2AK3, FOS, GJA1, HRAS, INPP5B, IRF2, LAMP5, MAPKAPK2, MICAL3, NRSN1, PIGN, PLXNB2, PRKDC, RAG2, SEZ6L2, SH3GL1, SLC36A4, SLC39A5, SNCA, SNX33, SRC, TLR2, TMEM79, TRAPPC11, ZFPM1

Column: NIHMS1554664-supplement-Sup_DataSet_4.xlsx-GO_ALS_FB-Unnamed_190
Genes (31): BECN1, BMP3, CAPS2, CCNL2, CENPS, CPLX2, CTDSP2, DDIT3, DTX3L, DUSP19, FMN1, FOXS1, GPR17, HSPB7, IFI16, INS, KCNH5, KRT83, MGARP, MMD2, NRGN, PHF2, PSAP, SACM1L, SCGB1A1, SCYL1, SIPA1L1, SNX31, STAT3, STX18, VGF

Column: NIHMS1554664-supplement-Sup_DataSet_4.xlsx-GO_ALS_FB-Unnamed_191
Genes (32): ABI1, ANAPC2, ATP1A1, BMP6, CLCF1, DNM3, EPHA2, ERCC6, GH1, GPAA1, JUP, MAP2K1, MFSD8, MYO15B, PAK1, PI4K2A, PITPNA, RHO, RSL1D1, S100A10, SERGEF, SLC24A4, SLC26A11, SYCP1, THBS1, TLR9, TMEM175, TOM1L2, TRPM8, TSHZ1, VIP, ZEB2

Column: NIHMS1554664-supplement-Sup_DataSet_4.xlsx-GO_ALS_FB-Unnamed_192
Genes (30): BCL2, CDK5R1, CHAMP1, CHRNA7, DLGAP2, EFHD2, EGFR, ELOVL2, ERCC4, GRIA1, GSX1, HNRNPU, IRGM, KIF13B, KLF4, METAP1, NIPA2, PAQR5, PHLDA3, PI4KA, RHBDF2, RPS3, SFN, SH3TC2, SLC9A9, SNCA, TGFBR2, TICAM1, WDR41, ZNF746

Column: NIHMS1554664-supplement-Sup_DataSet_4.xlsx-GO_ALS_FB-Unnamed_193
Genes (29): ANKH, ARC, CAMK2D, CCN1, CDC25A, CRH, DAB2IP, DAGLB, DNM3, FERMT3, GEN1, IRX5, KCNA5, KCNE3, MSTN, NAGA, ONECUT1, PRKCD, PRNP, RUVBL1, SEC13, SH3PXD2B, SLC12A6, SLC25A18, SMC5, STEAP4, STRADA, TOR1AIP2, ZBTB2

Column: NIHMS1554664-supplement-Sup_DataSet_4.xlsx-GO_ALS_FB-Unnamed_194
Genes (29): ANK2, AURKB, BAIAP2, CDC25A, CDK1, DGKI, GRIN1, GRIN3A, HOXD4, IDH1, ITGA2, ITGB1, KEL, MIOS, MYC, MYO1B, PIGY, PTPRF, RAG2, RELA, SGMS1, SLC5A2, SLC8A1, SPOUT1, SWI5, SYBU, TRPM4, WNT3A, ZBTB20

Column: NIHMS1554664-supplement-Sup_DataSet_4.xlsx-GO_ALS_FB-Unnamed_195
Genes (28): ANKRA2, ARC, ATAD5, CACNA1B, CD68, CENPW, CLVS1, DAG1, FOS, GADD45GIP1, GLT6D1, GRM3, IL18, LDLRAP1, NECTIN4, NIPBL, NR1H2, PPARGC1B, RIPK1, SCN4B, SLC25A10, SLC30A5, SLC39A6, TMED10, TMEM74, TSHZ2, TYMS, USP8

Column: NIHMS1554664-supplement-Sup_DataSet_4.xlsx-GO_ALS_FB-Unnamed_196
Genes (28): AMER3, ANO6, ANXA3, ARL6IP1, CAMK2G, CASP3, CGN, CNP, CNTD1, COPG2, DACT1, DLG5, GPR6, HGSNAT, KCNG2, LLGL1, MEIOC, NEK1, NEU4, OPA1, PJA2, SATB1, SLC13A5, SLC22A10, SLC26A2, SNX6, SP7, SYCE1L

Column: NIHMS1554664-supplement-Sup_DataSet_4.xlsx-GO_ALS_FB-Unnamed_197
Genes (28): ABHD17A, ADAM15, ADAM8, BAG5, BMPR2, BORCS7, CACNA1A, FAM20C, GAS1, GPR35, HRAS, JUNB, LEF1, MAGEF1, MMP16, MTSS1, NR0B2, PCBP3, RACK1, RNF212B, SKOR2, SLC24A3, SLC39A4, SNX18, SORL1, SV2A, TCF7L2, TENT2

Column: NIHMS1554664-supplement-Sup_DataSet_4.xlsx-GO_ALS_FB-Unnamed_198
Genes (28): ASCL2, ATP13A2, ATR, CAMTA1, CCL28, CPEB1, FGF18, FRS2, HACD2, JAGN1, LIN7C, MAP2K5, NRXN1, PHLDB2, PITPNB, PLD6, PLEKHF1, PLXNA4, RAF1, SCRIB, SLC36A3, SLC39A12, SLC39A3, SYCE3, SYT5, TLR3, TPH2, UBE2N

Column: NIHMS1554664-supplement-Sup_DataSet_4.xlsx-GO_ALS_FB-Unnamed_199
Genes (28): ADM, AP1G1, ATP6V0D1, BOD1L2, CDH5, CNOT10, CYRIB, EIF2A, FES, HEXA, ILK, KCNE1, LDLR, MMP14, NHLH1, RAB1A, RB1, RNF212, SHANK3, SHISA9, SLC36A2, SNAP25, SPIDR, SYT8, TRAPPC12, TRPM2, UCP3, ZFP90

Column: NIHMS1554664-supplement-Sup_DataSet_4.xlsx-GO_ALS_FB-Unnamed_200
Genes (27): ANPEP, ARNT2, CALM3, CERS1, CHMP2A, CRP, CUX1, DRD2, FZD1, GEN1, GPR132, GSX2, HSF1, LYN, METTL21C, NRXN1, PLCB1, PLCE1, RAB33B, RAD21L1, SFRP2, SLC4A5, SLC6A3, SMAD3, THY1, TP53INP1, UCP2

Column: NIHMS1554664-supplement-Sup_DataSet_4.xlsx-GO_ALS_FB-Unnamed_201
Genes (27): ANXA2, ARHGAP18, BRSK1, CACNG8, CAV3, CPTP, EIF2AK3, ESR2, FBXL7, FOXG1, GOLGA2, GRIN2B, JPH2, MCMDC2, PARP16, PINX1, RFLNB, SIDT2, SLC15A5, SNAI3, STC1, SYT11, TNFRSF14, UBXN6, WRN, YIPF2, ZNF24

Column: NIHMS1554664-supplement-Sup_DataSet_4.xlsx-GO_ALS_FB-Unnamed_202
Genes (26): ATG16L2, CD28, CHEK2, CHMP1A, CNTN2, DOC2A, EGFR, EID3, FGFR4, HNRNPD, ITPR1, KCNA10, KCNB2, MYT1L, NCK1, NCOA2, NOD2, NSMF, PIGY, RELA, RUNX1, SLC6A9, SYT4, TIPE3, TMCC1, TYMS

Column: NIHMS1554664-supplement-Sup_DataSet_4.xlsx-GO_ALS_FB-Unnamed_203
Genes (25): ADAP2, ADRA2A, ATP1B1, C14orf39, CACNA1C, CD1D, CDK12, CEND1, ESRRA, GOLGB1, HCAR2, HCRT, KNTC1, METTL3, MYH10, NPR2, NTRK3, PAWR, PDE5A, PMF1-BGLAP, PPARA, RAB11FIP4, SH3GLB2, SLC22A25, VASN

Column: NIHMS1554664-supplement-Sup_DataSet_4.xlsx-GO_ALS_FB-Unnamed_204
Genes (25): ADAR, AKAP6, ANKFY1, ARV1, AVPR1A, CACNA1C, CACNB3, EGF, GJC1, JUN, LMBRD1, LRRC4C, MEI4, MITF, PLA2G2F, POSTN, RPS27L, SEMA4D, SLC6A17, STAT5B, STX5, TBC1D5, TGFB1I1, TMCO1, ZSCAN4

Column: NIHMS1554664-supplement-Sup_DataSet_4.xlsx-GO_ALS_FB-Unnamed_205
Genes (24): ABAT, ADCYAP1, AGRN, AIDA, BMAL1, DRD3, EEF2, FOXD3, GRB2, HOXB2, IL6R, KCNH1, MAPK8IP3, MFAP4, MUC1, PEF1, PLA2G4F, RBSN, RUNX1, SETD2, SLC22A4, SLC25A4, SNX33, TENM4

Column: NIHMS1554664-supplement-Sup_DataSet_4.xlsx-GO_ALS_FB-Unnamed_206
Genes (24): AQP2, ARAP1, BSPH1, CALR, CHIA, CNST, EDNRA, FERMT3, G6PC2, HELT, MAP4K2, NAPSA, NKX2-5, NPC1, PCSK9, PDE6H, PTH1R, RAD51B, RAX2, SLC22A5, SLC39A1, TNFRSF13C, UBXN2A, ZFP36L1

Column: NIHMS1554664-supplement-Sup_DataSet_4.xlsx-GO_ALS_FB-Unnamed_207
Genes (24): ARRB2, ATP2A2, BLOC1S5, CIITA, CTNNA3, DDB1, DUSP6, FIGN, GLIS1, ICOSLG, KCNN3, MAGI2, MAPT, PDLIM4, PFKM, PLCB3, PSMC2, PTPN22, SACK1B, SLC2A10, SPNS1, TGFA, TMEM178A, ZNF140

Column: NIHMS1554664-supplement-Sup_DataSet_4.xlsx-GO_ALS_FB-Unnamed_208
Genes (24): ALDOA, ALOX15, ARRDC4, CARM1, CATSPER4, CLRN1, DCUN1D3, FADD, FNTA, GABARAP, GJA1, HCN3, ITGB2, NPAS4, PLCD1, PTH, SCN5A, SLC28A3, TEX19, TH, VCPIP1, VPS25, VTCN1, ZNF239

Column: NIHMS1554664-supplement-Sup_DataSet_4.xlsx-GO_ALS_FB-Unnamed_209
Genes (24): ARID5A, ASGR2, BANF1, CPA3, GJA1, HUS1B, IQGAP1, KPNA2, LRRK2, MPP7, NDFIP1, NQO1, PBK, PDE4B, PRKCA, RSAD2, RXRG, SESTD1, SLC20A1, SLC22A24, SMAD2, STAT3, STX8, ZBTB7B

Column: NIHMS1554664-supplement-Sup_DataSet_4.xlsx-GO_ALS_FB-Unnamed_210
Genes (24): BDKRB2, CD226, CNGA3, CTDNEP1, FOSL1, FPR1, GRM5, ITGA5, KANK2, KREMEN2, LRP5, MTNR1B, NOXO1, NPM1, NPY2R, NR1I3, RELN, RPS2, RUVBL2, SLC30A6, SLC9A8, SLC9B2, WNT7A, ZGPAT

Column: NIHMS1554664-supplement-Sup_DataSet_4.xlsx-GO_ALS_FB-Unnamed_211
Genes (24): ABAT, ANK3, BAIAP2, BLM, BLOC1S3, C5AR2, DHRS3, DMBX1, GAA, GRM1, IL13, IL23R, IRS1, MLXIP, PDPK1, PRKG1, REC114, RORC, SCN1A, SLC16A1, SLC22A12, STARD3, STXBP5, TRPV1

Column: NIHMS1554664-supplement-Sup_DataSet_4.xlsx-GO_ALS_FB-Unnamed_212
Genes (24): ACTA1, AZU1, CHEK2, CHMP6, CLOCK, CRADD, FAT4, GPAA1, HES5, HOXD8, LLGL1, MATN1, NSMCE3, ROR2, SLC22A6, SLC25A27, SLC4A10, SYTL3, TIAM1, TOM1L1, TRDN, TWF1, VCAM1, ZNF655

Column: NIHMS1554664-supplement-Sup_DataSet_4.xlsx-GO_ALS_FB-Unnamed_213
Genes (24): ADAM8, ALPL, ANKLE2, CACNA2D1, EME2, FOXC2, GHRL, GNB2, HAVCR2, LRRK2, NLRP3, NPY2R, PARP1, PTAFR, RAD51D, RGS14, RYR1, SLC30A8, SLC34A3, SNX2, TRPM8, VPS4A, WRAP53, ZBTB14

Column: NIHMS1554664-supplement-Sup_DataSet_4.xlsx-GO_ALS_FB-Unnamed_214
Genes (24): ADAM17, ANO6, CNGA3, DDR2, DEFA5, DGKI, HNF1A, HPSE, IRAK2, KRT16, MAFK, MAP3K2, NF1, NPR1, NR2C2, PARPBP, PIK3R5, RYR1, SLC5A3, TECPR1, TFDP1, THY1, TIPE2, TRPC1

Column: NIHMS1554664-supplement-Sup_DataSet_4.xlsx-GO_ALS_FB-Unnamed_215
Genes (24): ARL8B, BRAF, CD36, CNOT9, DST, JPH3, KRT14, LIMS1, MDM4, MORF4L1, MYL4, MYO5A, NHLH2, PIRT, PKDCC, RPTOR, S100A9, SLC10A4, SLCO4C1, SLCO6A1, TMEM184A, TRIM72, USP47, ZNF536

Column: NIHMS1554664-supplement-Sup_DataSet_4.xlsx-GO_ALS_FB-Unnamed_216
Genes (23): BAG3, CNOT7, ERBB2, HELT, HES5, IHH, JUN, KDM4D, KICS2, NPPC, PDE4DIP, PLN, POLH, PPP1R9A, RAB11FIP5, RPL32, SLC10A6, SORT1, SREBF2, TWF2, UBASH3B, VDAC2, YWHAG

Column: NIHMS1554664-supplement-Sup_DataSet_4.xlsx-GO_ALS_FB-Unnamed_217
Genes (23): AGT, BRINP2, CAVIN3, GAK, GIP, GRIA1, H2AX, IHH, LAMTOR5, MCRS1, MXD3, NR1I2, RNF152, SLC12A8, SLC18A2, SLC30A5, SOD1, SOX12, STK39, TGFBR2, TRIAP1, UTRN, YTHDF2

Column: NIHMS1554664-supplement-Sup_DataSet_4.xlsx-GO_ALS_FB-Unnamed_218
Genes (23): ADAM30, ADRB3, AKT1, CALM3, CAST, CLEC3B, CSRNP3, CXCL13, FANCM, GJC2, GLUL, LRRC8E, MAPK15, MTOR, PKIA, RYR3, SCRT2, SLC12A9, SLC26A6, SLC38A9, SLIT2, SPTA1, SVOP

Column: NIHMS1554664-supplement-Sup_DataSet_4.xlsx-GO_ALS_FB-Unnamed_219
Genes (23): ALX1, AP4B1, CCR1, CTLA4, DHX9, F2R, GIGYF2, H2AX, HMX1, KALRN, LRRC8C, MAP3K6, NOS1AP, NPTN, OPA1, PRELP, PTPRD, RAB8B, SKP2, SLC10A5, SLC25A37, SOCS5, ULK1

Column: NIHMS1554664-supplement-Sup_DataSet_4.xlsx-GO_ALS_FB-Unnamed_220
Genes (23): ARHGEF15, BRSK1, CCN1, E2F4, ETV3L, GHRL, HTR2B, ICOS, IST1, LRRC8D, LRRK2, PAM, PGAM1, PLXNB1, PRKCB, SLC39A4, SLC5A8, SLX4, SMTNL1, SOX2, THBD, THY1, TMEM165

Column: NIHMS1554664-supplement-Sup_DataSet_4.xlsx-GO_ALS_FB-Unnamed_221
Genes (23): ABCA13, APOD, ARHGAP32, ATP2B2, CACNA1B, EGFR, HUS1B, IL6, INTU, L3MBTL3, LCMT1, MYL5, NPLOC4, NPTN, PLAG1, PPID, PRKACB, RPS7, SLCO1B3-SLCO1B7, TMED3, UBE2Q1, ZC3H12A, ZNF350

Column: NIHMS1554664-supplement-Sup_DataSet_4.xlsx-GO_ALS_FB-Unnamed_222
Genes (22): ANXA1, BLK, CAV3, CREB3L2, GNRH1, HAND2, HMGB1, IL15, LITAF, MMP14, MYL11, NDEL1, NEUROD2, PROK1, QARS1, SHANK3, SLC39A12, SOX18, SPPL3, SSTR5, USP17L2, ZNF224

Column: NIHMS1554664-supplement-Sup_DataSet_4.xlsx-GO_ALS_FB-Unnamed_223
Genes (20): AP1G1, BCL2L1, CASP3, CCNB2, CNNM2, CRH, CTSL, IL10, JTB, LRP5, NKX2-5, PAX5, PTTG2, RANBP3L, RELA, SLC30A2, VPS33B, WEE2, XRCC6, ZNRF2

Column: NIHMS1554664-supplement-Sup_DataSet_4.xlsx-GO_ALS_FB-Unnamed_224
Genes (20): ANG, FIGLA, FMNL2, IL1RN, INHBB, KRTAP4-3, NIPBL, NR6A1, NVL, PRKD1, PRKDC, RHNO1, RHOD, SHH, SLC36A4, SLC5A12, SNX14, STX3, SV2A, XRCC2

Column: NIHMS1554664-supplement-Sup_DataSet_4.xlsx-GO_ALS_FB-Unnamed_225
Genes (20): ADORA1, ALAD, ATL3, CALM2, CATSPERZ, COPS9, GRIK4, IL36RN, MACC1, MAP3K11, MAP3K7, MME, NCK1, PINX1, PRRT2, RAD54B, SHH, SLC26A11, STC1, SYK

Column: NIHMS1554664-supplement-Sup_DataSet_4.xlsx-GO_ALS_FB-Unnamed_226
Genes (19): ATG9B, ATP13A2, BLM, CA4, CD63, DNAJC1, HGS, NOTCH1, RAD9A, RAG1, RPS27A, SIX6, SLC26A6, SLC2A2, SLC30A10, SUN1, TMC2, TRIB1, WASF2

Column: NIHMS1554664-supplement-Sup_DataSet_4.xlsx-GO_ALS_FB-Unnamed_227
Genes (19): ADA, ADM, CADPS, CALM3, CERCAM, CSPG4, EME2, ETAA1, LTV1, MYD88, OSR2, RAB8A, SCN2B, SLFN14, SPNS3, TAGLN2, TLR4, WT1, ZPBP2

Column: NIHMS1554664-supplement-Sup_DataSet_4.xlsx-GO_ALS_FB-Unnamed_228
Genes (19): ANXA2, AQP2, ATG7, CCN3, CCR5, CD164, CEBPA, CTHRC1, JPH2, JUP, LAD1, NCOA6, NKX6-1, NOD2, OXSR1, RALB, RFX6, SCGB1A1, TRDN

Column: NIHMS1554664-supplement-Sup_DataSet_4.xlsx-GO_ALS_FB-Unnamed_229
Genes (19): DAG1, DGKQ, ERO1A, FXYD4, GH1, IGF2, IL33, INPPL1, ITGB2, MAFF, PAK1, PLSCR3, PTH1R, RAB11FIP5, RAB26, SPNS2, SYCP1, UCN, ZBTB4

Column: NIHMS1554664-supplement-Sup_DataSet_4.xlsx-GO_ALS_FB-Unnamed_230
Genes (18): ADAMTS13, AIMP1, AP2A2, GCSAM, GPM6A, GRIN2C, HMGA2, LGI3, MARCHF5, NET1, NFKBID, PLSCR1, SMC5, SNCA, SP1, TLR2, TMBIM1, UCMA

Column: NIHMS1554664-supplement-Sup_DataSet_4.xlsx-GO_ALS_FB-Unnamed_231
Genes (18): ARRB1, CCNE2, DDX21, FOXO1, GNG3, HRAS, JAML, KRTAP4-5, LRRK2, NAF1, PBX1, SEMA4C, SLC9B2, TGFBRAP1, TIMM8B, TMIGD2, TSN, VPS33B

Column: NIHMS1554664-supplement-Sup_DataSet_4.xlsx-GO_ALS_FB-Unnamed_232
Genes (18): ATR, BLOC1S3, CD300A, ITGA5, ITPR1, LRRC32, MYBL1, NDUFAF2, NELL1, NTRK1, PDGFC, PRKD1, SCYL2, SNTB2, THRB, TOM1L2, TPCN2, TREX1

Column: NIHMS1554664-supplement-Sup_DataSet_4.xlsx-GO_ALS_FB-Unnamed_233
Genes (18): AP3M1, APPL2, CACNA2D4, CASP1, CDK5R1, EIF4E, FADD, FAT4, FGD2, FOXD2, GDF9, ILK, MFF, MTOR, NPPA, NTNG1, SELENON, ZSWIM7

Column: NIHMS1554664-supplement-Sup_DataSet_4.xlsx-GO_ALS_FB-Unnamed_234
Genes (18): CACNA1C, CCDC88B, DCHS1, ERCC4, HNRNPA0, MYO18A, OPA1, POU4F2, RAB1A, RAB3B, SLC30A7, SPPL2C, SYCE3, SYTL3, TEAD1, TTBK1, VCAM1, VPS36

Column: NIHMS1554664-supplement-Sup_DataSet_4.xlsx-GO_ALS_FB-Unnamed_235
Genes (18): ANKFY1, CDK5, CX3CR1, EGFR, EXOSC6, GRB2, ITM2B, KCNA6, KCNK9, MAIP1, MITF, NAB2, NR3C2, PDLIM5, PREB, SPTSSB, SWI5, ZNF277

Column: NIHMS1554664-supplement-Sup_DataSet_4.xlsx-GO_ALS_FB-Unnamed_236
Genes (18): ATP6V0C, BNIP3, FIZ1, HMBOX1, HTT, IL7R, KCNC2, KCNJ1, MYRIP, PLSCR1, RAC1, RBM14, RBP4, S100A11, S100A9, SMAD3, SMC5, ZFP36L2

Column: NIHMS1554664-supplement-Sup_DataSet_4.xlsx-GO_ALS_FB-Unnamed_237
Genes (18): ABHD17C, AP5Z1, DAB2, GRB2, HCLS1, IL12A, ITGAV, KCNE4, MTF1, PHB1, PHETA1, PLA2G4E, PRMT6, PROK2, RAB8B, S100P, TMED10, VLDLR

Column: NIHMS1554664-supplement-Sup_DataSet_4.xlsx-GO_ALS_FB-Unnamed_238
Genes (18): AURKB, BCL2L11, CCR1, GH2, HADH, HNRNPK, IGF2, KCNK13, LAMTOR4, LGALS9, MAP3K3, NTRK2, RAD21L1, SACK1H, STXBP4, SYT9, TXNDC8, ZNF292

Column: NIHMS1554664-supplement-Sup_DataSet_4.xlsx-GO_ALS_FB-Unnamed_239
Genes (17): BMP6, CENPS-CORT, CSH1, F2RL2, FABP9, GAPVD1, KRTAP4-8, LITAF, MC4R, NPM1, NPTX1, PAK1, PPP3CA, PTPN11, SLC30A6, TPM4, UMOD

Column: NIHMS1554664-supplement-Sup_DataSet_4.xlsx-GO_ALS_FB-Unnamed_240
Genes (18): CATSPER3, CIITA, DRD2, F2RL1, HNRNPU, JAM3, KRT25, MAP6, MTTP, PAX5, PRKAG1, PTAFR, RBPJ, SHLD3, STX3, TMEM63A, UBXN2B, VPS45

Column: NIHMS1554664-supplement-Sup_DataSet_4.xlsx-GO_ALS_FB-Unnamed_241
Genes (18): BCL2L1, ERCC6L2, GRIK2, ILK, KRTAP4-9, MYO6, NPNT, NR4A2, PDX1, PLSCR5, PRKDC, SCG5, SCN3A, SOCS6, STAM, TAOK2, TCF4, TSPYL5

Column: NIHMS1554664-supplement-Sup_DataSet_4.xlsx-GO_ALS_FB-Unnamed_242
Genes (18): ANXA6, DCUN1D2, EID3, GET4, HAS2, KCNJ16, KRTAP4-7, LCK, MAFG, NKX3-1, NPM1, PPARGC1B, RAB37, SHOX2, SLC30A8, TLR4, TMBIM6, YWHAB

Column: NIHMS1554664-supplement-Sup_DataSet_4.xlsx-GO_ALS_FB-Unnamed_243
Genes (17): AP2A2, ENTPD4, GOLGA2, GPER1, H2AC25, MCOLN2, MIF, NODAL, PML, PRRT2, RABEPK, ROR2, RTEL1, SOCS5, SYT12, TFDP1, TIRAP

Column: NIHMS1554664-supplement-Sup_DataSet_4.xlsx-GO_ALS_FB-Unnamed_244
Genes (17): ADCYAP1, ADRA2A, BGLAP, CACNA2D1, CHEK2, ENPP1, FBXO32, HAP1, IFNB1, IGF2, KIF13A, MEI4, MIDN, MN1, PAX9, SLC2A4, TRPV6

Column: NIHMS1554664-supplement-Sup_DataSet_4.xlsx-GO_ALS_FB-Unnamed_245
Genes (16): DPP4, EEF2, ENHO, GOLIM4, IL18, KCNK4, KIAA0319, PFKL, PRKDC, PRNP, RORB, SCN5A, SLC5A10, SST, STOML2, THBS3

Column: NIHMS1554664-supplement-Sup_DataSet_4.xlsx-GO_ALS_FB-Unnamed_246
Genes (15): ADRB2, CNIH2, CPLX1, EVPL, GDF3, JPH3, MALT1, PSAP, RIPK1, RUVBL2, SIRT3, SLC39A13, SOX18, TRIM63, UBC

Column: NIHMS1554664-supplement-Sup_DataSet_4.xlsx-GO_ALS_FB-Unnamed_247
Genes (15): APOA2, AVPR1A, CEBPB, CHEK2, E2F4, IRS1, NEK7, PLA2G6, PTK2, RAB1B, SLC25A28, SORL1, TECPR1, TRPM2, VASN

Column: NIHMS1554664-supplement-Sup_DataSet_4.xlsx-GO_ALS_FB-Unnamed_248
Genes (15): ADAM8, ADSS1, CAPN10, CLTB, DNAJC13, FASN, ONECUT3, P2RY1, RAB12, RASGRP1, RIC3, SEPTIN2, SLC24A2, STC1, STING1

Column: NIHMS1554664-supplement-Sup_DataSet_4.xlsx-GO_ALS_FB-Unnamed_249
Genes (15): ADAM17, CCL19, COL3A1, FAF1, MCU, NLGN2, NLRP12, NSMCE3, PCSK1, PRKCB, RUNX1, SLC35F6, TAPT1, USP8, ZGLP1

Column: NIHMS1554664-supplement-Sup_DataSet_4.xlsx-GO_ALS_FB-Unnamed_250
Genes (15): ACSL1, ADAM9, CALM3, CEBPD, GALR1, HSF1, KCNMA1, MCTP1, MPC2, MYRIP, NRG3, SPPL2A, STAT5B, UBA52, WNT10B

Column: NIHMS1554664-supplement-Sup_DataSet_4.xlsx-GO_ALS_FB-Unnamed_251
Genes (15): CACUL1, CEBPA, HSP90B1, ILDR2, IRS2, NPNT, NR2F6, PLEKHM1, RAB11B, RAB6A, SCARB2, SELP, SLC28A1, SLC30A1, SP7

Column: NIHMS1554664-supplement-Sup_DataSet_4.xlsx-GO_ALS_FB-Unnamed_252
Genes (15): ENSA, FOXD1, GRM1, IL20RB, KCNS2, KISS1, MAPT, PDE6G, PLEKHF2, S100B, SIX2, SMAD3, STXBP6, TLR9, VPS33A

Column: NIHMS1554664-supplement-Sup_DataSet_4.xlsx-GO_ALS_FB-Unnamed_253
Genes (14): ATP2B2, COL4A3, DDOST, GFRAL, GOLPH3L, GRIN1, LEP, PRMT2, S1PR1, STIM1, SYT9, TNIK, VPS37B, ZFP36L1

Column: NIHMS1554664-supplement-Sup_DataSet_4.xlsx-GO_ALS_FB-Unnamed_254
Genes (14): ARF1, CACNB3, GLMN, GRK1, JUNB, KCNS3, PCBP1, PRKAR1B, RAB15, SAFB, SEC24C, SLC6A1, VMA12, WNT3A

Column: NIHMS1554664-supplement-Sup_DataSet_4.xlsx-GO_ALS_FB-Unnamed_255
Genes (14): AP3S1, BDKRB2, CACNA2D3, GPR27, KDM4D, NBR1, NLGN2, PAQR6, PML, RSL1D1, STXBP5L, TIAM1, TMEM150C, TRAF6

Column: NIHMS1554664-supplement-Sup_DataSet_4.xlsx-GO_ALS_FB-Unnamed_256
Genes (13): BCL2, CDK20, EPHA5, EXOC3L1, FOXH1, IL1RAP, KCNJ6, LETM1, PDE2A, PTPN2, SCAMP2, SMAGP, TRH

Column: NIHMS1554664-supplement-Sup_DataSet_4.xlsx-GO_ALS_FB-Unnamed_257
Genes (14): AP5B1, EIF2AK3, FGF18, FURIN, GRM5, HYAL3, JAGN1, KCNJ15, PAM, PTPN1, RSL1D1, SART1, SLC17A8, SSTR5

Column: NIHMS1554664-supplement-Sup_DataSet_4.xlsx-GO_ALS_FB-Unnamed_258
Genes (13): ALKAL1, ALPL, CHD7, FGG, GHRL, IL13, KCNK18, PRL, SH3GL3, SLC34A2, SYCN, TNFRSF21, YES1

Column: NIHMS1554664-supplement-Sup_DataSet_4.xlsx-GO_ALS_FB-Unnamed_259
Genes (13): AGL, CHP1, CXCL10, FGA, FGG, ID4, LRP8, MAP3K5, PAWR, SLC30A2, TH, TOM1L1, VIP

Column: NIHMS1554664-supplement-Sup_DataSet_4.xlsx-GO_ALS_FB-Unnamed_260
Genes (13): CNNM4, CXCL11, EGFR, FGA, FGB, GABRB1, GRB2, INKA2, KIT, MCFD2, RPL38, TLR5, VPS53

Column: NIHMS1554664-supplement-Sup_DataSet_4.xlsx-GO_ALS_FB-Unnamed_261
Genes (13): BRAF, CD28, CD52, CLDN1, CLTC, CRH, ESRRA, FGB, H2AX, KIF13B, LAMB2, OR56A1, SLC13A3

Column: NIHMS1554664-supplement-Sup_DataSet_4.xlsx-GO_ALS_FB-Unnamed_262
Genes (13): ATP1A1, C2CD2L, CORO1B, DRD5, KCNB1, NOC2L, PPP1R9A, PTPN11, RMC1, RPH3AL, SPRED2, SYBU, ZHX3

Column: NIHMS1554664-supplement-Sup_DataSet_4.xlsx-GO_ALS_FB-Unnamed_263
Genes (13): ADCY5, CTNND1, EGR3, IGFBP7, JUP, LEP, NOTCH1, NPC1, OR5T1, P2RY1, PINK1, PKD1L1, XRCC6

Column: NIHMS1554664-supplement-Sup_DataSet_4.xlsx-GO_ALS_FB-Unnamed_264
Genes (13): CAMK2G, CCS, COPG1, ERBB2, MME, PAK2, SH3PXD2B, SLC30A1, SLC5A11, STK39, SYT12, TGFBR2, VAV2

Column: NIHMS1554664-supplement-Sup_DataSet_4.xlsx-GO_ALS_FB-Unnamed_265
Genes (13): BLM, DHX36, GLUD1, KCNE2, KISS1, KLC2, MVB12A, PJA2, SHC1, SLC2A4, SNCG, TIGIT, UCN

Column: NIHMS1554664-supplement-Sup_DataSet_4.xlsx-GO_ALS_FB-Unnamed_266
Genes (13): ANKRD1, ATP13A2, C1QTNF1, CADM2, CNGA1, HEYL, IFNL1, MRNIP, OR56A4, PLA2G1B, RACK1, SH3GL1, TRAF6

Column: NIHMS1554664-supplement-Sup_DataSet_4.xlsx-GO_ALS_FB-Unnamed_267
Genes (13): ATP2A2, CKAP5, CLEC4G, DVL3, FOXC2, GRIN2A, IFITM3, ORAI2, S1PR1, SPDYE2, STK39, TCF7L2, UVSSA

Column: NIHMS1554664-supplement-Sup_DataSet_4.xlsx-GO_ALS_FB-Unnamed_268
Genes (13): ANO6, APP, COPB2, DBF4B, DRD2, FPR1, GRIN2C, HMGB2, LCK, LEP, PTPN2, RCSD1, SPDYE3

Column: NIHMS1554664-supplement-Sup_DataSet_4.xlsx-GO_ALS_FB-Unnamed_269
Genes (11): CARD16, CASP3, FAM20C, FZD4, GNG3, KCNK3, PDE4B, SFN, SIDT2, SNX27, TPCN2

Column: NIHMS1554664-supplement-Sup_DataSet_4.xlsx-GO_ALS_FB-Unnamed_270
Genes (12): ADRA2A, BAIAP2, CHD7, CREBRF, CRIP1, CTNNBIP1, CTSK, DDR2, NPPA, SEPTIN5, SLC1A7, SOCS1

Column: NIHMS1554664-supplement-Sup_DataSet_4.xlsx-GO_ALS_FB-Unnamed_271
Genes (12): BTLA, CDK5R1, HNF4G, KCNH1, LPAR3, LRRC38, PEA15, SIPA1, SMAD2, TMED9, TMEM64, VEGFC

Column: NIHMS1554664-supplement-Sup_DataSet_4.xlsx-GO_ALS_FB-Unnamed_272
Genes (12): CERS1, ITPR1, LILRB4, MCTP1, MED30, NECTIN3, P2RY6, RAB11B, RAB13, SCNN1D, SOX2, VANGL2

Column: NIHMS1554664-supplement-Sup_DataSet_4.xlsx-GO_ALS_FB-Unnamed_273
Genes (12): AQP1, ARL8A, BCL2, CACNA1C, EXT1, GPER1, KCNT2, MAPKAPK2, PLEC, PPARA, SV2B, UCP2

Column: NIHMS1554664-supplement-Sup_DataSet_4.xlsx-GO_ALS_FB-Unnamed_274
Genes (12): C3AR1, DRD3, DUSP19, GCNT1, GJB2, PDXDC1, RHOB, RIMS2, SLC30A7, SYN3, TMEM119, TMEM150C

Column: NIHMS1554664-supplement-Sup_DataSet_4.xlsx-GO_ALS_FB-Unnamed_275
Genes (12): ADAM8, AVPR1A, BMP8A, KCNJ9, LAMP1, MC1R, NRXN1, PPFIA3, PRNP, RPS27A, S100A12, SEMA4D

Column: NIHMS1554664-supplement-Sup_DataSet_4.xlsx-GO_ALS_FB-Unnamed_276
Genes (12): ADRA1D, GTF2H5, KCNG2, NKX3-1, PUF60, RAB5A, RFLNB, SLC25A4, SLC9C2, TGFA, ZNRF1, ZP3

Column: NIHMS1554664-supplement-Sup_DataSet_4.xlsx-GO_ALS_FB-Unnamed_277
Genes (11): CCL11, EXOC3, G6PC2, HTR1A, IFNA2, INAVA, LRRC52, NOG, PHB1, PRG2, TMEM108

Column: NIHMS1554664-supplement-Sup_DataSet_4.xlsx-GO_ALS_FB-Unnamed_278
Genes (11): ADORA1, CCL19, EXOC3L1, KCNF1, KREMEN1, MB21D2, OR13F1, OR51E2, OSBPL11, PDCD1, PFKM

Column: NIHMS1554664-supplement-Sup_DataSet_4.xlsx-GO_ALS_FB-Unnamed_279
Genes (11): ADCY5, CHP1, GJA1, KCNJ3, MARCHF1, PTPN11, SCRIB, SELL, TGFBR2, TOB2, TRIM68

Column: NIHMS1554664-supplement-Sup_DataSet_4.xlsx-GO_ALS_FB-Unnamed_280
Genes (11): BANK1, FGD2, HMGB1, KMT2D, NIPAL1, NRXN1, PRKD1, SAA1, SLC18A3, TIGIT, UCN

Column: NIHMS1554664-supplement-Sup_DataSet_4.xlsx-GO_ALS_FB-Unnamed_281
Genes (11): ABCA3, ATP1A1, BLOC1S5, BMP6, CD55, CLVS2, CSF1, IST1, SCRIB, SPDYA, XCR1

Column: NIHMS1554664-supplement-Sup_DataSet_4.xlsx-GO_ALS_FB-Unnamed_282
Genes (11): ADIPOQ, ANXA2, CCR9, CD47, CLN3, CTNNB1, DTX3L, EGFR, MCOLN2, SLC6A20, ZBTB40

Column: NIHMS1554664-supplement-Sup_DataSet_4.xlsx-GO_ALS_FB-Unnamed_283
Genes (11): ADA, ANGPT1, ASTL, CHMP7, CTNNA3, DDIT4, GRIK3, HAP1, MAFA, PBX1, RFC4

Column: NIHMS1554664-supplement-Sup_DataSet_4.xlsx-GO_ALS_FB-Unnamed_284
Genes (11): C1QTNF1, HCAR2, IFITM1, KCTD6, LRRK2, PRKCA, PRKCD, SEPTIN9, SLC26A7, SLC9B1, SRC

Column: NIHMS1554664-supplement-Sup_DataSet_4.xlsx-GO_ALS_FB-Unnamed_285
Genes (11): ABAT, ADAM9, ATP6V0D2, BLOC1S3, CHRNA9, DISP1, H1-10, MST1R, PELI1, PTCH1, SLC9B2

Column: NIHMS1554664-supplement-Sup_DataSet_4.xlsx-GO_ALS_FB-Unnamed_286
Genes (11): ATP2A2, BMP8A, BTBD8, DUSP7, GBP5, PTAFR, RAB11B, SLC39A4, SLC6A18, SPN, WWOX

Column: NIHMS1554664-supplement-Sup_DataSet_4.xlsx-GO_ALS_FB-Unnamed_287
Genes (11): ADRA2C, ANAPC10, CD55, DDIT3, ELANE, GLB1, GRIK2, ISG15, NTRK2, RABGEF1, SELL

Column: NIHMS1554664-supplement-Sup_DataSet_4.xlsx-GO_ALS_FB-Unnamed_288
Genes (11): C1QTNF12, CDC20B, CHRNA7, DPH3, DPP4, FOS, HCN1, LAMTOR1, MME, PTPRT, SEMA4D

Column: NIHMS1554664-supplement-Sup_DataSet_4.xlsx-GO_ALS_FB-Unnamed_289
Genes (11): AKAP13, CALCB, EFNA5, KCNK5, PDCD1LG2, PTPN1, SERINC5, SLC16A1, TRAPPC4, VPS51, WNT7B

Column: NIHMS1554664-supplement-Sup_DataSet_4.xlsx-GO_ALS_FB-Unnamed_290
Genes (11): AP2A1, BNIP3, CARD11, CDK5, FCGR1A, FSHR, NBR1, PLA2G6, SLC13A4, SRC, TTN

Column: NIHMS1554664-supplement-Sup_DataSet_4.xlsx-GO_ALS_FB-Unnamed_291
Genes (11): NRARP, OSTN, PDIA4, RET, RPS26, SEPTIN5, SLC30A8, SLC35G1, SLC6A17, TRH, UBC

Column: NIHMS1554664-supplement-Sup_DataSet_4.xlsx-GO_ALS_FB-Unnamed_292
Genes (11): FRS2, FZD9, KCNV1, PAQR8, PNP, RAB40C, RFX6, RPL23A, TAC4, TIAM1, VTI1A

Column: NIHMS1554664-supplement-Sup_DataSet_4.xlsx-GO_ALS_FB-Unnamed_293
Genes (11): BOK, CCT2, CD3E, CTNND1, FAT4, HK1, RAB11B, RNF144A, SLC4A2, SPRED2, TADA3

Column: NIHMS1554664-supplement-Sup_DataSet_4.xlsx-GO_ALS_FB-Unnamed_294
Genes (11): BCL2, GHRL, GIGYF2, GRIN1, ILK, KLRK1, RASSF9, RYR1, SYN3, TMC1, TMEM163

Column: NIHMS1554664-supplement-Sup_DataSet_4.xlsx-GO_ALS_FB-Unnamed_295
Genes (11): AGXT, CD19, DMTN, IRS2, MCOLN2, NF1, PLK1, RACK1, SCAMP5, TARM1, TRPV6

Column: NIHMS1554664-supplement-Sup_DataSet_4.xlsx-GO_ALS_FB-Unnamed_296
Genes (11): ABCA5, APOA2, CYP7B1, GPR4, LYN, NAB2, PDLIM7, PIP5K1C, SLC39A2, SNX2, SREBF2

Column: NIHMS1554664-supplement-Sup_DataSet_4.xlsx-GO_ALS_FB-Unnamed_297
Genes (10): GIP, GPR35, NKX3-1, PCLO, RARG, S1PR3, SLC39A13, SND1, SYT3, WNT3A

Column: NIHMS1554664-supplement-Sup_DataSet_4.xlsx-GO_ALS_FB-Unnamed_298
Genes (10): ATP13A2, CALR, COL13A1, GOLGA2, KAT5, KCNJ11, LY96, SIPA1, SLC6A5, TSPAN4

Column: NIHMS1554664-supplement-Sup_DataSet_4.xlsx-GO_ALS_FB-Unnamed_299
Genes (10): CACNB2, CCR8, ENPP1, GPRC5B, PPME1, RABGEF1, RELA, SLC18A3, VDAC1, ZBTB7B

Column: NIHMS1554664-supplement-Sup_DataSet_4.xlsx-GO_ALS_FB-Unnamed_300
Genes (10): AP1G2, EPHB1, ESRRA, F2, KCNC2, LRRK2, NOD2, SMURF1, TENM3, UBE2Q1

Column: NIHMS1554664-supplement-Sup_DataSet_4.xlsx-GO_ALS_FB-Unnamed_301
Genes (10): IGF2, NPAS4, PI4KA, PIP4P2, RORB, SCN3B, SLC6A9, SSTR5, TMEM64, VAMP2

Column: NIHMS1554664-supplement-Sup_DataSet_4.xlsx-GO_ALS_FB-Unnamed_302
Genes (10): C1QTNF5, CD300A, CUL5, GPR157, LRP5, LYN, NF1, NR1D2, PI4K2A, RIPPLY2

Column: NIHMS1554664-supplement-Sup_DataSet_4.xlsx-GO_ALS_FB-Unnamed_303
Genes (10): BMPR2, CATSPER2, CXCR2, DBNDD2, ITGB3, MAP4K2, MED16, MYO5A, NLRP3, ZFYVE27

Column: NIHMS1554664-supplement-Sup_DataSet_4.xlsx-GO_ALS_FB-Unnamed_304
Genes (9): COL5A2, DPP4, GRIA1, NEUROD1, OXTR, PDCD6, SCNN1G, SERINC2, UCP3

Column: NIHMS1554664-supplement-Sup_DataSet_4.xlsx-GO_ALS_FB-Unnamed_305
Genes (9): ADAM9, CACNA1E, CACNG2, FOSL1, FZD7, INS, LGR4, OR56A1, VSNL1

Column: NIHMS1554664-supplement-Sup_DataSet_4.xlsx-GO_ALS_FB-Unnamed_306
Genes (8): CHTF8, F2R, IFITM5, INHBB, LOXHD1, NR2F1, PIM3, RRAGA

Column: NIHMS1554664-supplement-Sup_DataSet_4.xlsx-GO_ALS_FB-Unnamed_307
Genes (8): CCL13, FAM3D, GRM5, HSD11B2, PAM16, S100A12, STIM1, VPS37A

Column: NIHMS1554664-supplement-Sup_DataSet_4.xlsx-GO_ALS_FB-Unnamed_308
Genes (9): AIM2, CACNB3, DOC2B, GPR61, MAP2K1, TWIST2, TYMS, UNC13B, UTS2R

Column: NIHMS1554664-supplement-Sup_DataSet_4.xlsx-GO_ALS_FB-Unnamed_309
Genes (8): FIBIN, IRS1, OR5T1, RDH14, SELENOM, SLC2A2, TTYH1, VPS8

Column: NIHMS1554664-supplement-Sup_DataSet_4.xlsx-GO_ALS_FB-Unnamed_310
Genes (8): BGLAP, CAV3, NKX6-1, NR2C2, ROR2, SELENOT, TRPV3, ZFYVE9

Column: NIHMS1554664-supplement-Sup_DataSet_4.xlsx-GO_ALS_FB-Unnamed_311
Genes (8): CEBPA, GBA1, IL17RC, PARM1, RXFP3, SLC3A2, STEAP2, SYT15

Column: NIHMS1554664-supplement-Sup_DataSet_4.xlsx-GO_ALS_FB-Unnamed_312
Genes (8): APPL1, ARL2, CLEC5A, EFNA1, GALR2, KCNJ4, SLC9B2, ZNF366

Column: NIHMS1554664-supplement-Sup_DataSet_4.xlsx-GO_ALS_FB-Unnamed_313
Genes (7): ADRB2, CPLX3, KCNV2, LCK, MITD1, MON1A, TAF7

Column: NIHMS1554664-supplement-Sup_DataSet_4.xlsx-GO_ALS_FB-Unnamed_314
Genes (7): ARFIP1, CD1D, PER1, SCN11A, SMDT1, VAMP2, ZEB2

Column: NIHMS1554664-supplement-Sup_DataSet_4.xlsx-GO_ALS_FB-Unnamed_315
Genes (7): CALR, CD1A, FOXD1, KCNG4, NDUFAF2, OR56A4, ROBO1

Column: NIHMS1554664-supplement-Sup_DataSet_4.xlsx-GO_ALS_FB-Unnamed_316
Genes (7): CD1C, CDK1, F2RL1, GRIN2A, LYN, SCNN1B, TH

Column: NIHMS1554664-supplement-Sup_DataSet_4.xlsx-GO_ALS_FB-Unnamed_317
Genes (7): CARTPT, CCR3, CD1B, INS, SLC20A2, SSTR2, UBB

Column: NIHMS1554664-supplement-Sup_DataSet_4.xlsx-GO_ALS_FB-Unnamed_318
Genes (7): ADORA2B, CCR4, DOC2B, LETM1, OXTR, SNF8, STXBP5

Column: NIHMS1554664-supplement-Sup_DataSet_4.xlsx-GO_ALS_FB-Unnamed_319
Genes (6): ADIPOQ, ATP13A2, KCNAB1, PRKD1, SLC30A8, ZNF16

Column: NIHMS1554664-supplement-Sup_DataSet_4.xlsx-GO_ALS_FB-Unnamed_320
Genes (6): AKAP13, ATP6V0D1, GPER1, KCNK9, PAQR7, PLA2G6

Column: NIHMS1554664-supplement-Sup_DataSet_4.xlsx-GO_ALS_FB-Unnamed_321
Genes (6): CCR10, PAPPA, PLA2G1B, SCN9A, SYK, ZFYVE28

Column: NIHMS1554664-supplement-Sup_DataSet_4.xlsx-GO_ALS_FB-Unnamed_322
Genes (6): DRD1, KCNAB3, KCNC2, PDGFD, SMYD3, TRAPPC10
